Gene lists read by software from the paper's tables and supplementary files (Rummagene). Names were converted to human gene symbols, whatever the organism studied; row order is not kept.

Genes (20): ALDH1A1, ARF1, CBS, CXCL8, DSC2, GPD1, GRM3, IFRD1, IL6, IRX5, KCTD2, LRRC17, MEIS2, PHKG2, POLR2C, SEMA3F, SNW1, SSR1, TANK, TGFBR2
Column: 1755-8794-4-5-S2.XLS-D6-Unnamed_3
Caption: feature set with the largest logrank statistic. Detailed results are presented in Additional File **2**  Additional file 2Analysis results. This additional file contains the detailed analysis results for dataset D1-D6  Click here for file

Paper: PMC3037289
